Gene lists read by software from the paper's tables and supplementary files (Rummagene). Names were converted to human gene symbols, whatever the organism studied; row order is not kept.

Genes (11): ROGDI, TGFBRAP1, VMA12, C2, ATP6V0B, ATP6V1H, SMYD5, ATP6V1B1, PFKFB3, ATP6V1C2, ATP6V1G2
Column: 12934_2024_Article_2309.nxml-Table_2-Gene_ORF

Genes (6): NTRK1, OXA1L, HHATL, ARFIP2, C2, BAIAP2
Column: 12934_2024_Article_2309.nxml-Table_9-Gene_ORF

Genes (23): RPS6KA5, EARS2, MRPL10, MRPL20, MTF2, MRPL23, MRPL32, MRPL15, MRPL51, MRPL38, MRPL49, SPATA32, MRPS5, MRPL42, MRPL17, MRPS12, MTG1, MRPL36, EFHD1, MRPL9, MRPL22, MRPL24, MRPL33
Column: 12934_2024_2309_MOESM15_ESM.xlsx-Table_S15-Table_S15_Genes_involved_in_mitochondrial_translation_Table_elaborated_as_described_in_Table_1

Paper: PMC10903034
